Gene lists read by software from the paper's tables and supplementary files (Rummagene). Names were converted to human gene symbols, whatever the organism studied; row order is not kept.

Genes (12): BZW1, CLCA2, DQX1, H6PD, KCNA2, P3H1, PROM2, RDH14, RPS8, S100A6, SNRNP200, UGT1A6
Column: gkn189.nxml--Gene_name; gkn189_nar-00036-s-2008-File006.xls-PCR_oligos-Unnamed_1
Caption: human chromosomes 1 and 2 [ftp://ftp.ncbi.nih.gov/genomes/H_sapiens/ (38)] were scanned and 16 sites were found (**Table 1**)  Genes containing the predicted p53 response elementsH6PDFLJ38753LEPRE1MGC955RPS8CLCA2KCNA2S100A6RDH14DQX1VPS24PROM2U5-200KDBZW1UGT1A6FLJ43374

Genes (11): BZW1, CLCA2, DQX1, H6PD, P3H1, PROM2, RDH14, RPS8, S100A6, SNRNP200, UGT1A6
Column: gkn189_nar-00036-s-2008-File006.xls-Predicted_p53_sites-Unnamed_1
Caption: [Supplementary Data]

Genes (13): ARHGAP24, BZW1, CLCA2, DQX1, GAPDH, H6PD, P3H1, PROM2, RDH14, RPS8, S100A6, SNRNP200, UGT1A6
Column: gkn189_nar-00036-s-2008-File006.xls-qPCR_primers-Unnamed_1
Caption: [Supplementary Data]

Genes (12): BZW1, CLCA2, DQX1, H6PD, P3H1, PCNA, PROM2, RDH14, RPS8, S100A6, SNRNP200, UGT1A6
Column: gkn189_nar-00036-s-2008-File006.xls-Oligos_for_EMSA-Unnamed_1
Caption: [Supplementary Data]

Genes (99): ADO, AEN, APOA5, APOBEC3H, ARHGAP30, ARHGAP40, ARPP21, ASGR2, BATF, BBC3, BMP4, BTBD1, BZW1, C1orf50, CAMKK2, CANT1, CD33, CIDEB, CLCA2, COMMD10, CORO6, CSTA, CTCFL, CUEDC2, CYSTM1, DCP1B, DDB2, DIXDC1, DLK1, DQX1, EIF2S2, ELMO3, ETNK1, EXOG, FAM13C, FAM9C, GABRP, GBE1, GDF15, GHRH, GOSR2, H1-4, HAVCR1, HS6ST2, IER3, INKA1, INPP5B, KCNA2, KLHDC7A, LCE2B, LCE2D, LHFPL1, LRRC32, LRRC74A, MAGEB18, MED24, MOCOS, MOCS1, MRS2, MYL11, MYO5C, NOPCHAP1, OR1N1, OSM, P3H1, PLXNA1, POFUT4, PPIB, PPP2R2C, PRAMEF6, PRDM15, PROM2, PTK2, RDH14, RPS8, SCARB1, SCGB1A1, SERPINE1, SGCA, SLC30A1, SLC38A5, SLC52A1, SLMAP, SNRNP200, ST3GAL2, SUN5, TAS1R2, TOLLIP, TRIM32, TRIM73, TRIM74, TTC8, TUBB8, UBASH3B, UGT1A6, VASH1, ZBTB34, ZNF441, ZNF578
Column: gkn189_nar-00036-s-2008-File006.xls-Whole_genome_p53_scan-Unnamed_3
Caption: [Supplementary Data]

Paper: PMC2441790
